Paper: PMC4332506 (part 1 of 2)
Source: Rummagene, which extracts columns of genes from supplementary tables. Genes are given as human symbols even where the study used another organism, and not in the table's order.

Column: pone.0116508.s011.xlsx-PE_samples_vs_Controls-Unnamed_0
Caption: in the preeclamptic samples compared to the control samples in both clusters (Table 3, **S8 Table**)  Genes significantly upregulated in the PE subclasses compared to their co-clustered controls or all controls.(XLSX)  Click here for additional data file
Genes (1316): AANAT, ABCA1, ABCA12, ABCA7, ABCD1, ABCG1, ABHD11, ABHD12, ABHD8, ABITRAM, ABTB2, ACAN, ACAP3, ACBD3, ACBD4, ACD, ACE2, ACP4, ACSF2, ADAM17, ADAM8, ADAM9, ADGRG6, ADORA2A, ADRA2C, AFAP1, AFTPH, AGAP3, AGXT, AIF1L, AK4, AKAP12, AKAP8, AKAP8L, ALKBH5, ALPK3, AMOT, AMOTL2, ANG, ANKRD12, ANKRD37, ANKRD54, ANKRD9, ANKZF1, ANO1, ANXA4, AOX1, AP1G2, AP2B1, AP4E1, AP4S1, APH1A, APH1B, APOBEC2, APOL4, AQP1, AQP11, ARAF, ARFGAP1, ARFGEF1, ARFRP1, ARHGAP27, ARHGAP31, ARHGEF16, ARHGEF19, ARHGEF4, ARHGEF5, ARID3A, ARK2N, ARLN, ARMC1, ARMH4, ARNT2, ARPC5L, ARRDC3, ARSK, ASAP2, ASAP3, ASCL2, ASPHD2, ASTE1, ATF3, ATF6B, ATG12, ATG16L2, ATG4C, ATG9B, ATOSB, ATP11A, ATP2A1, ATP6AP1, ATP6V1D, ATP8B3, B3GALT4, B4GALT4, BAD, BAIAP2L1, BANP, BASP1, BAZ2A, BCAP29, BCAR3, BCAT2, BCL6, BCL7B, BCORL1, BDNF, BHLHE40, BIN2, BIN3, BLOC1S1, BLOC1S4, BMP1, BNIP3L, BOK, BRAF, BRSK2, BRWD3, BSDC1, BTAF1, BTBD16, BTBD7, BTD, BTNL9, BUD13, BUD23, C12orf75, C19orf33, C1GALT1, C1QTNF6, C1orf115, C1orf21, C20orf141, C22orf39, C2CD2, C4orf36, C5orf46, C6orf89, C8G, CA4, CALHM3, CALM1, CALU, CAMSAP2, CAPG, CAPN10, CAPS, CARHSP1, CBLB, CBR1, CBX7, CCDC120, CCDC127, CCDC134, CCDC28A, CCDC47, CCDC69, CCSAP, CD274, CD55, CD63, CD9, CDA, CDCP1, CDH18, CDK19, CDK9, CDKN2D, CDO1, CDX1, CEBPA, CEBPB, CEBPD, CEBPG, CELSR2, CEP192, CEP63, CEP72, CERCAM, CERS4, CFAP263, CFAP61, CFAP65, CFB, CGB1, CGN, CHD1, CHID1, CHMP4B, CHMP4C, CHPF, CHRNB1, CHUK, CILK1, CIMAP3, CIRSR, CITED2, CLASRP, CLC, CLCN6, CLDN10, CLDN15, CLDN3, CLDN7, CLDN9, CLIC3, CLIC4, CLINT1, CLK3, CLMB, CLN3, CLSTN3, CNKSR1, CNNM4, CNPY2, CNR1, COG3, COG6, COG7, COG8, COL16A1, COL17A1, COMMD6, COMP, COMTD1, CORO1C, CORO2A, CPM, CPOX, CRB3, CREBZF, CRH, CRIP1, CRIP2, CRK, CRKL, CRTC1, CRY1, CRYGN, CSE1L, CSF2RB, CSNK1E, CSNK2A2, CSRNP1, CST6, CTDP1, CTSA, CTSB, CTSD, CWC25, CXCR6, CXXC1, CXorf38, CYB5R1, CYFIP2, CYP11A1, CYP26A1, CYP2J2, CYREN, CYTH1, DAB2IP, DAPK3, DARS1, DAXX, DCP2, DCUN1D2, DDA1, DDB1, DDIT4L, DDR1, DDRGK1, DDX24, DDX42, DDX46, DDX59, DGKA, DHRS13, DHX29, DIAPH1, DIAPH2, DIO2, DLST, DLX5, DNAH11, DNAJB2, DNAJB6, DNAJC1, DNAJC3, DNAJC8, DNASE1, DNASE2, DNM2, DOCK5, DOK4, DONSON, DPH7, DPP7, DPP9, DSP, DUSP1, DUSP5, DVL1, DVL2, DYNC2I1, DYNC2I2, DYNLL1, E4F1, EAF1, EBI3, EBLN2, EDC4, EDEM2, EDEM3, EEA1, EFHD1, EFNA1, EFNB1, EFS, EGFR, EGLN3, EIF1AD, EIF2A, EIF5B, ELF3, ELF4, ELL, ELL2, EMC7, EMG1, ENDOG, ENDOU, ENG, ENKD1, ENO2, ENTPD1, ENTPD4, EPHA1, EPHA2, EPHB3, EPO, EPS8L1, EPS8L2, ERBB3, ERGIC1, ERI1, ERLIN1, ERLIN2, ERO1A, ERP44, ERRFI1, ESAM, ESRP1, ETV4, ETV5, EXOC8, EXOSC5, EZR, F11R, FABP7, FAM107B, FAM110A, FAM120A, FAM120AOS, FAM156A, FAM163A, FAM174C, FAM184A, FAM219A, FAM43A, FAM50A, FANCE, FBLIM1, FBRS, FBXL16, FBXO22, FBXW4, FGD6, FGF22, FGF9, FGFRL1, FHIP1B, FHIP2B, FHL2, FIGN, FKBP2, FKBP8, FLCN, FLNB, FLT1, FLT4, FLVCR2, FMNL1, FN1, FNBP4, FNIP1, FOXJ2, FOXJ3, FOXN3, FSTL3, FUT3, FXR2, FXYD7, GADD45G, GALE, GALK1, GALNT1, GALNT18, GALNT2, GALT, GANAB, GAPDH, GAST, GATA3, GATAD1, GBP2, GCHFR, GDPD3, GFOD2, GGA1, GGCX, GGNBP2, GIGYF1, GIGYF2, GINM1, GLA, GLDN, GLIS3, GLRX, GLYR1, GM2A, GMEB2, GMPPA, GMPPB, GNPTG, GNRH1, GOLGA2, GOLGA3, GOLGA4, GOLGB1, GPAA1, GPC2, GPC3, GPD2, GPER1, GPR17, GPR32, GPR78, GPSM2, GPT2, GPX3, GRB7, GREB1L, GREM2, GRHL1, GRHL2, GRHL3, GRK3, GRN, GSE1, GSN, GTF2A1, GTF2H4, GTPBP2, GTPBP4, GUCA2A, GUSB, H1-0, H1-10, H2BC13, H2BC14, H2BC17, HACL2, HARBI1, HCAR2, HCFC2, HDAC5, HDAC6, HDGF, HECA, HECTD3, HELZ2, HEMK1, HERPUD1, HERPUD2, HES1, HEXB, HEXIM1, HEY1, HGS, HIGD1A, HILPDA, HIRA, HK2, HMG20B, HMGB3, HMGN3, HMOX1, HOXB2, HP1BP3, HPCAL1, HPS4, HSD17B14, HSDL1, HSP90B1, HSPA2, HTATSF1, HTR3B, HTRA1, HTRA4, ICOSLG, IDS, IER2, IER3, IER3IP1, IER5, IFNLR1, IGF2BP2, IGFBP4, IGFBP5, IGIP, IGSF3, IGSF8, IL1R2, IL1RAP, IL1RAPL2, IL27RA, INAVA, ING2, ING5, INHA, INHBA, INPP5B, INSIG1, INSL4, INSR, INTS11, IPMK, IPPK, IQGAP1, IRF3, IRF7, ISG15, ITGA5, ITPKC, ITPR3, ITPRIP, IWS1, JOSD1, JPH2, JPT1, JUNB, JUP, KAT5, KAZALD1, KBTBD2, KCNF1, KCTD11, KDM2A, KDM3A, KDM5C, KEL, KIAA0319L, KIAA2013, KIF17, KIF1B, KIF21A, KIF2A, KIT, KLC1, KLF4, KLF5, KLHDC7B, KLHL8, KMT2E, KPNA6, KRT14, KRT15, KRT19, KRT3, KRTCAP2, KRTCAP3, KXD1, KYAT1, KYNU, L2HGDH, LAD1, LAIR2, LAMA5, LARP4B, LCOR, LDHA, LEP, LETM2, LGALS8, LHB, LHX2, LIFR, LIMCH1, LIMD1, LIN37, LITAF, LMAN2, LMBR1L, LMNA, LONP1, LONRF1, LPCAT1, LRCH1, LRIG2, LRP1, LRPAP1, LRRC1, LRRC32, LRRC8A, LRRC8E, LSM14A, LSR, LTB4R, LTBP1, LTF, LVRN, LY6D, LY6E, LY6G6C, LY6K, LYN, LYPD3, LYPD5, LYPLA1, LYST, LZTS2, MACIR, MAFF, MAFG, MAGT1, MAMDC4, MAN1C1, MAN2A1, MANBAL, MAP3K8, MAP3K9, MAPK13, MARCKS, MBD2, MCFD2, MCM8, MCM9, MED12L, MED13L, MED15, MEN1, METRNL, MFAP5, MFSD12, MGAT1, MGAT3, MIB2, MID1, MIDN, MIEN1, MIF, MIIP, MLLT1, MLLT10, MLPH, MLX, MME, MMP11, MMP14, MMP15, MMS19, MOB3A, MOGS, MORC3, MORN3, MRGBP, MRGPRX1, MRPL14, MRPL34, MRPS18A, MS4A15, MSANTD2, MSL2, MST1R, MT1F, MTF1, MTFP1, MTHFD1L, MTMR1, MTMR11, MTMR4, MTMR7, MTRFR, MTX1, MUL1, MUS81, MX2, MXD1, MXI1, MYCN, MYO7B, MYOF, MYT1, N4BP2L2, NAB2, NANS, NAPG, NARF, NAT2, NAT9, NAXD, NCAPD2, NCOR2, NDEL1, NDFIP2, NDRG1, NEBL, NECTIN1, NECTIN4, NEK11, NEK6, NELFE, NET1, NEU1, NEURL1, NFIL3, NFX1, NFXL1, NFYA, NIM1K, NIPBL, NKAIN4, NLRP2, NLRP4, NLRP7, NME3, NMUR1, NOCT, NOG, NOTCH3, NPFFR2, NPNT, NPPB, NR1H2, NR2C2, NR2F6, NRDC, NRIP1, NRN1L, NSD3, NSRP1, NSUN5, NT5E, NTF4, NTRK2, NUCB2, NUDT1, NUP155, NUP50, NVL, NXT2, OARD1, OBSCN, OCRL, ODAPH, OGDH, OLAH, OR1A1, OR2H2, OR7D2, OS9, OSMR, OSTM1, OVOL2, OXSM, P2RY2, P4HA1, P4HA2, PACSIN3, PAFAH2, PAGR1, PAK3, PAK6, PAM, PANK4, PANX1, PAPOLA, PAPPA2, PAQR7, PATL1, PAXX, PBX2, PCBP1, PCGF1, PCM1, PDCD4, PDE1B, PDE4DIP, PDE8A, PDGFRL, PDIA3, PDIA5, PDLIM2, PDLIM4, PDS5A, PEA15, PERP, PEX11A, PFDN6, PFKFB4, PFKL, PFKP, PGBD2, PGM2, PHF1, PHF21A, PHIP, PHLDA3, PHPT1, PHYHIP, PIAS4, PIGS, PIK3AP1, PIK3CB, PIM3, PIP, PIP4P1, PIP5K1A, PIP5KL1, PJA1, PKM, PKNOX1, PKP2, PKP3, PLA2G10, PLAAT3, PLAAT4, PLAC8, PLAG1, PLBD1, PLCB3, PLCL2, PLD2, PLD3, PLEC, PLEKHA6, PLEKHG6, PLEKHH1, PLGRKT, PLIN2, PLOD2, PLOD3, PLPP5, PLXNA3, PMEL, PNCK, PNKD, PNPLA2, POLI, POLR2D, POLR2F, POLR2H, POLR3B, POLRMT, POP7, POR, PORCN, POU2F1, POU2F3, PPFIBP2, PPIB, PPIG, PPL, PPP1R12C, PPP1R13L, PPP1R15A, PPP1R35, PPP1R3B, PPP2R3B, PPP2R5A, PPP2R5E, PPP3R1, PPP4R3A, PPP4R4, PPP6R3, PRDM7, PRDX6, PREP, PREX1, PRKAB2, PRKAG2, PRKCH, PRKD3, PROCR, PRODH, PROM2, PROSER3, PRPF3, PRR3, PRRG1, PRSS22, PRSS27, PRSS8, PSCA, PSD4, PSENEN, PSG1, PSG11, PSMG3, PTBP3, PTGES, PTGFRN, PTPN21, PTPRF, PTPRR, PTPRU, PUS3, PUSL1, PWWP2B, PXN, QPCT, QRICH1, QSOX1, R3HCC1L, RAB11FIP5, RAB17, RAB24, RAB25, RAB2A, RAB35, RAB3GAP1, RAB40A, RAB8B, RABL6, RAC3, RAD9A, RANBP10, RANBP2, RARRES1, RASEF, RASGRF2, RASSF7, RAX2, RB1CC1, RBM14, RBM22, RBM26, RBM5, RCC1, RDH13, RECQL4, REEP4, REEP5, RER1, RETREG2, RFC1, RFK, RGS16, RHBDD2, RHOU, RIOK1, RIPK2, RIPK4, RIPPLY3, RLF, RMDN3, RNASEH1, RNASEH2C, RNF113B, RNF126, RNF145, RNF149, RNF24, RNMT, ROBO3, RPAP2, RPS27L, RPS6KA5, RRAD, RRAGC, RRBP1, RRM1, RRS1, RTEL1, RTF1, RUSC2, RUVBL2, RYBP, S100A14, S100A3, S100A6, S1PR3, SAMD1, SAMD4B, SAP30BP, SAPCD2, SASH1, SAV1, SCAMP2, SCARB1, SCCPDH, SCD, SCNN1B, SDC4, SDF2, SDF2L1, SDF4, SDHA, SDHAF2, SDHAF4, SEC24C, SEC63, SECISBP2, SELENOI, SELENOS, SELENOT, SEMA3B, SEMA4B, SEMA4C, SEMA7A, SENP3, SERPINA3, SERPINB9, SERPINE1, SERTAD2, SERTAD4, SFXN3, SGSM2, SH2B2, SH2D3A, SH3BP2, SH3BP5, SH3PXD2A, SH3RF1, SH3TC1, SHARPIN, SIGIRR, SIGLEC12, SIGLEC6, SIK1, SIL1, SIN3B, SIPA1L1, SIRT7, SLC10A3, SLC11A1, SLC11A2, SLC16A3, SLC16A5, SLC16A8, SLC18A1, SLC1A3, SLC1A6, SLC25A16, SLC25A19, SLC25A4, SLC26A6, SLC2A1, SLC2A3, SLC2A5, SLC30A1, SLC30A2, SLC31A2, SLC35A2, SLC35A3, SLC35D4, SLC35E1, SLC35F2, SLC39A6, SLC39A7, SLC41A2, SLC43A2, SLC52A2, SLC60A2, SLC6A8, SLC75A1, SLC7A4, SLC7A8, SLCO2A1, SLCO4A1, SMAD2, SMARCA1, SMARCA5, SMARCB1, SMC3, SMG1, SMOX, SMPD2, SNAI1, SNIP1, SNX10, SNX33, SNX9, SOCS6, SOX13, SP1, SP3, SP5, SPAG4, SPART, SPATA9, SPCS3, SPINT2, SPON2, SPSB3, SPTLC3, SPTY2D1, SREBF1, SRI, SRSF5, SRSF9, SSB, SSC4D, SSH1, SSNA1, SSR1, SSR4, SSU72, SSUH2, STARD3, STAT5A, STC1, STEAP4, STK11IP, STK24, STK40, STRIP1, STS, STX10, STX11, STX16, STX1A, SUN2, SUV39H1, SWAP70, SYDE1, SYNJ2, SYT7, TAF15, TAPBP, TBC1D10A, TBC1D22A, TBK1, TBKBP1, TCEA3, TCF25, TCF7L2, TEAD3, TECR, TEDC1, TESK2, TFAP2A, TFPI, TGFBR1, TGM1, TGOLN2, THAP7, THOC1, TIGD7, TIMM29, TIMP3, TINCR, TIPE1, TJP2, TLCD1, TLE2, TLE3, TLE6, TM9SF2, TMBIM1, TMC5, TMCO4, TMED1, TMED3, TMED5, TMED9, TMEM141, TMEM154, TMEM179B, TMEM184A, TMEM209, TMEM259, TMEM38B, TMEM39B, TMEM45A, TMEM59, TMEM79, TMEM9B, TMPRSS6, TMTC4, TMUB2, TNFAIP2, TNFAIP8, TNFRSF12A, TNFRSF13B, TNIP1, TNIP2, TNNI2, TNNT1, TOLLIP, TOM1, TOR1B, TPBG, TPD52L1, TPI1, TPP1, TPR, TRAF2, TREM1, TREML2, TRIM14, TRIM24, TRIM25, TRIM58, TRIO, TRIP10, TRMT61A, TSC22D2, TTC1, TTI1, TUBA4A, TUBGCP4, TULP4, TUSC1, TUT7, TXNDC11, TXNDC12, TYMP, UBAC2, UBASH3B, UBE2Q2, UBE2V2, UBTF, UCKL1, UGP2, UNC13D, UNC5CL, UPF1, UPF3B, UPK1B, UPK3B, USF2, USO1, USP20, VAC14, VASN, VDR, VEGFA, VEGFB, VEGFC, VGLL3, VIT, VMA22, VPS11, VPS4B, VTCN1, VWA1, VWC2, VWCE, WAPL, WDR73, WDR89, WDR91, WFS1, WIPF2, WWTR1, XCR1, XRN1, YEATS2, YIF1A, YIPF2, YJU2, YPEL4, YRDC, YY1, ZBTB2, ZBTB21, ZBTB22, ZC3H3, ZC3H6, ZC3H7A, ZCCHC2, ZDHHC13, ZDHHC6, ZER1, ZFAND2B, ZFAND3, ZMYND8, ZNF114, ZNF143, ZNF175, ZNF211, ZNF224, ZNF274, ZNF331, ZNF335, ZNF34, ZNF384, ZNF395, ZNF513, ZNF514, ZNF57, ZNF581, ZNF593, ZNF614, ZNF626, ZNF692, ZNF7, ZNF703, ZNF707, ZNF750, ZNF766, ZNF773, ZNF777, ZNRF2, ZRANB1

Column: pone.0116508.s005.xlsx-C1_vs_C3-Unnamed_4
Caption: processes such as intracellular transport, organelle function, and protein modification and activity (Fig. 3b, **S2 Table**)  Gene sets found to be significantly enriched to cluster 1 controls compared to cluster 3 controls by GSEA.(XLSX)  Click here for additional data file
Genes (8): LMNB1, MAPKAPK5, PIGS, PIGV, SYVN1, TEAD3, TPR, UPF1

Column: pone.0116508.s005.xlsx-C1_vs_C3-Unnamed_5
Genes (8): CLIC5, COPB2, EXOSC10, FBXL4, IPO5, MATR3, PIGS, SMG7

Column: pone.0116508.s005.xlsx-C1_vs_C3-Unnamed_6
Genes (7): ACVR2B, GSK3B, HSD3B2, PSG3, RANBP2, TPR, UBE2G1

Column: pone.0116508.s005.xlsx-C1_vs_C3-Unnamed_7
Genes (9): ADM, CASP7, DDX25, DHCR7, MDM2, RANGAP1, RPS6KA3, SIAH2, TPR

Column: pone.0116508.s005.xlsx-C1_vs_C3-Unnamed_8
Genes (9): ARCN1, DHCR7, IPO5, LNPEP, MDM4, NUP42, NUP88, SGK1, TSG101

Column: pone.0116508.s005.xlsx-C1_vs_C3-Unnamed_9
Genes (9): CASP7, DPM1, FLT1, GSK3B, NUP107, NUTF2, RANBP2, SIAH2, SMURF1

Column: pone.0116508.s005.xlsx-C1_vs_C3-Unnamed_10
Genes (10): BCL2, DDOST, FAF1, GLE1, GOLGB1, LIMK2, PSG9, RANGAP1, SMG1, UBE2I

Column: pone.0116508.s005.xlsx-C1_vs_C3-Unnamed_11
Genes (10): ATM, DHCR7, MALT1, NUP153, NUP88, PIGK, PRLR, RANGAP1, TSG101, UBR3

Column: pone.0116508.s005.xlsx-C1_vs_C3-Unnamed_12
Genes (10): LMAN1, NUP54, NUP88, NUTF2, PLK4, PSG4, RAE1, SMURF1, STX10, USP33

Column: pone.0116508.s005.xlsx-C1_vs_C3-Unnamed_13
Genes (9): ACVR1, GUCY2F, IPO5, NUP98, NUTF2, PSG7, UBE2A, UBE2I, UHMK1

Column: pone.0116508.s005.xlsx-C1_vs_C3-Unnamed_14
Genes (10): AGFG1, COG2, GLE1, GUCY2F, NUP107, PIGA, PSG11, RNF217, SIK3, UBR3

Column: pone.0116508.s005.xlsx-C1_vs_C3-Unnamed_15
Genes (10): ARIH1, CHUK, ENDOU, EXT2, GLE1, NUP153, RAE1, RANBP2, USP33, XPO6

Column: pone.0116508.s005.xlsx-C1_vs_C3-Unnamed_16
Genes (10): AGFG1, BNIP2, INSL4, NUP153, NUP160, NUP54, ROCK2, TAPBP, UBE2A, UBE2D3

Column: pone.0116508.s005.xlsx-C1_vs_C3-Unnamed_17
Genes (10): AKT2, BCL2, DUSP16, MYO6, NUP50, NUP98, PSG6, RAB14, RNF217, UBE2H

Column: pone.0116508.s005.xlsx-C1_vs_C3-Unnamed_18
Genes (9): ARIH1, CRH, DPM1, FBXO22, KPNA1, NEK11, NUP107, NUP54, RPN2

Column: pone.0116508.s005.xlsx-C1_vs_C3-Unnamed_19
Genes (9): DDOST, EDEM1, MAGT1, NUP98, PRKCH, PSG1, RAE1, SENP2, UBE2D3

Column: pone.0116508.s005.xlsx-C1_vs_C3-Unnamed_20
Genes (8): AGFG1, ERLIN2, LMTK2, NUP107, NUP160, RANGAP1, UBE2H, UBR5

Column: pone.0116508.s005.xlsx-C1_vs_C3-Unnamed_21
Genes (7): DOLPP1, EPC1, FBXO22, NUP88, PSEN1, PSMC5, TSSK2

Column: pone.0116508.s005.xlsx-C1_vs_C3-Unnamed_22
Genes (7): EDEM1, GTF2H1, NPC1, NUP50, RAE1, RNF11, XPO1

Column: pone.0116508.s005.xlsx-C1_vs_C3-Unnamed_23
Genes (7): AGFG1, KPNA1, MARK2, PIGO, SYNRG, UBE3A, UBR5

Column: pone.0116508.s005.xlsx-C1_vs_C3-Unnamed_24
Genes (7): ATF6, PIGK, PSMC5, SENP2, UBE2B, WNK1, WTAP

Column: pone.0116508.s005.xlsx-C1_vs_C3-Unnamed_25
Genes (7): DERL2, MAP3K9, NUP160, NUTF2, PSEN1, RAE1, RNF11

Column: pone.0116508.s005.xlsx-C1_vs_C3-Unnamed_26
Genes (6): ERP44, LMAN1, NUP50, PIM1, SQSTM1, UBE3A

Column: pone.0116508.s005.xlsx-C1_vs_C3-Unnamed_27
Genes (6): AMFR, EDEM1, GUCY2F, KPNA1, TLK2, UBE2B

Column: pone.0116508.s005.xlsx-C1_vs_C3-Unnamed_28
Genes (5): DERL2, MAP3K13, PIGA, PSEN1, SENP2

Column: pone.0116508.s005.xlsx-C1_vs_C3-Unnamed_29
Genes (5): HSP90B1, NUP160, SGMS1, SIAH1, ULK1

Column: pone.0116508.s007.xlsx-PE_vs_C-Unnamed_0
Caption: had been previously identified as potential markers of PE [8], including FLT1 and ENG (**S4 Table**)  Genes significantly upregulated in the PE samples compared to the controls.(XLSX)  Click here for additional data file
Genes (1286): A2M, ABCA1, ABCA7, ABCD1, ABHD4, ABHD6, ACACA, ACAP3, ACBD4, ACD, ACE2, ACKR1, ACO1, ACOX2, ACRV1, ACSF2, ACTA2, ACTG1, ACTG2, ADAMTS3, ADAP2, ADCK1, ADCY3, ADCY7, ADGRA2, ADGRG6, ADIRF, ADISSP, ADNP2, ADORA2A, ADRB3, AFAP1, AFTPH, AGL, AGO1, AGPAT4, AGTR1, AICDA, AIF1, AK4, AKAP12, AKAP8, AKR1A1, AKR1B1, ALDH1A1, ALDH5A1, ALDH9A1, ALYREF, AMIGO2, ANG, ANGPT1, ANGPTL2, ANGPTL6, ANK3, ANKRD37, ANKRD54, ANO1, ANTXR2, ANXA4, AP1G2, AP1S1, AP4E1, AP5M1, APBB2, APCDD1, APLN, APMAP, APOBEC2, AQP1, AQP3, ARAF, ARB2A, ARHGAP17, ARHGAP18, ARHGAP27, ARHGAP9, ARHGDIB, ARHGEF12, ARHGEF16, ARHGEF4, ARID3A, ARL2BP, ARL4C, ARMCX1, ARMCX3, ARNT2, ARPC5, ARRDC1, ARRDC3, ARSK, ASCC1, ASCL2, ASTE1, ASXL1, ATF6B, ATG9B, ATOSB, ATP10D, ATP1B1, ATP5F1A, ATP5MG, ATP5PD, ATP5PF, ATP6V1D, ATP8B3, ATP8B4, ATXN10, B3GALT4, B3GAT3, B3GNT2, B4GALT4, BAALC, BACH1, BAD, BAIAP2L1, BAMBI, BASP1, BAZ1A, BCAR3, BCAT2, BCL2L13, BCL6, BCL7B, BHLHE40, BHLHE41, BIN1, BIN2, BLCAP, BLOC1S2, BMP5, BMP6, BMPR2, BMX, BNC2, BNIP3L, BPGM, BRAF, BRI3BP, BRSK2, BRWD3, BTBD3, BTD, BTG1, BTG2, BTNL9, BTRC, C12orf75, C1QTNF7, C1orf21, C6orf89, C7, C8G, CA10, CA4, CA8, CABLES1, CADM3, CALHM5, CALM1, CALM2, CALU, CAMP, CAPN11, CARD16, CARHSP1, CASK, CASP1, CASQ2, CAVIN1, CAVIN3, CBLB, CBR1, CCDC120, CCDC127, CCDC3, CCDC6, CCDC97, CCL13, CCL2, CCND2, CCNDBP1, CCNT2, CCRL2, CCSAP, CCT5, CCT6A, CD180, CD200R1, CD4, CD53, CD55, CD81, CDC23, CDC42EP2, CDCA3, CDH11, CDK20, CDKAL1, CDKN1A, CDKN2D, CDO1, CEBPA, CEBPG, CENPE, CEP192, CEP63, CEP72, CERK, CERS3, CES2, CFAP263, CFB, CFD, CFDP1, CFH, CFI, CGB1, CHCHD1, CHMP4B, CHN1, CHPF, CHRNB1, CHST11, CIAPIN1, CIRBP, CIRSR, CLC, CLDN1, CLDN16, CLDN3, CLDN7, CLEC5A, CLIC3, CLIC4, CLMB, CLN3, CLTC, CNIH1, CNIH4, CNNM4, CNOT2, CNPY2, CNRIP1, COG3, COG6, COL17A1, COL1A1, COL1A2, COL6A1, COMTD1, COPA, COPS6, COQ6, CORO2A, COX4I2, CPEB3, CRB3, CRH, CRIP2, CSHL1, CSK, CSNK1E, CSNK2A2, CST6, CTDSP2, CTHRC1, CTSA, CTSC, CTSK, CX3CR1, CXCL14, CXCR4, CXXC1, CYB561A3, CYB5R4, CYBB, CYGB, CYP11A1, CYP20A1, CYP24A1, CYP2J2, CYREN, CYSLTR1, CYTH3, CYTH4, CYTL1, DAB2, DAXX, DBR1, DCN, DCP2, DCTD, DDA1, DDIT4L, DDR1, DDR2, DDX47, DECR1, DEGS1, DENND1A, DEPP1, DEXI, DGLUCY, DIABLO, DIO2, DISP1, DKK3, DLK1, DLX5, DNAAF5, DNAH11, DNAJA4, DNAJB12, DNAJB2, DNAJB6, DNAJC1, DNAJC3, DNAJC6, DNM2, DOCK2, DOCK8, DONSON, DPP7, DPP8, DPP9, DPYSL3, DSCC1, DSP, DUS1L, DUS2, DUSP1, DUSP14, DUSP5, DVL1, DVL2, DYNC2I1, DYNLL1, E2F6, EAF1, EAPP, EBF3, EBI3, EDEM2, EEF1A1, EEF1G, EEF2, EFEMP2, EFNB1, EGFL6, EGFLAM, EGFR, EIF2D, EIF3G, EIF3K, EIF4ENIF1, ELMOD2, EML3, ENG, ENKD1, ENPP1, ENPP2, ENTPD1, EPB41L2, EPHB3, EPHB6, EPN1, EPS8L1, ERC2, ERCC1, ERGIC1, ERO1A, ERP44, ERRFI1, EXOSC1, EZR, F13A1, F5, FAM107B, FAM110B, FAM120A, FAM120AOS, FAM149A, FAM156A, FAM184A, FAM222B, FAM43A, FANCE, FBLN5, FBN2, FBXL16, FBXO7, FBXO8, FCER1G, FCGRT, FERRY3, FGF10, FGF2, FGF7, FHIP2B, FHL3, FKBP2, FKBP9, FLNB, FLT1, FLVCR2, FMNL1, FMOD, FOLR2, FOXD1, FOXF1, FOXN3, FPGT, FRMD3, FSCN1, FSTL3, FTL, FURIN, FXYD3, FXYD7, FZD2, FZD4, FZD7, GABARAPL2, GADD45G, GALK1, GALNT2, GANAB, GAPDH, GART, GAST, GCHFR, GCLM, GDPD3, GFOD2, GFPT1, GFPT2, GIGYF1, GIMAP4, GIMAP8, GJA1, GLA, GLRX, GLRX5, GLUL, GMEB2, GNA14, GNA15, GNG2, GNPDA1, GNPTG, GNS, GOT1, GOT2, GPER1, GPI, GPR17, GPR34, GPSM2, GPSM3, GPT2, GPX3, GREM2, GRIN2C, GRN, GSE1, GSN, GSR, GSTA3, GSTA4, GSTK1, GTF2E1, GTPBP2, GUCA2A, GUCY1A1, GUSB, HACL2, HAPLN1, HAS2, HBD, HCAR2, HCK, HCST, HDHD5, HEBP1, HECW2, HELZ2, HEMK1, HERC5, HERPUD1, HERPUD2, HEXB, HEXIM1, HEYL, HGF, HHEX, HIGD1B, HILPDA, HK2, HMG20B, HMGB3, HMGCS1, HMGN2, HMGN3, HNRNPC, HOOK1, HOXA10, HOXB5, HPCAL1, HPGDS, HPRT1, HS3ST2, HS3ST3A1, HS6ST1, HSCB, HSD17B1, HSD17B12, HSD17B2, HSD17B6, HSP90B1, HTATSF1, HTRA1, HTRA4, HYCC1, ICA1, IDH1, IDO1, IDS, IER2, IER3, IER5, IFITM2, IFNLR1, IFT122, IFT52, IFT57, IGF1, IGFBP4, IGFBP5, IGFLR1, IGSF6, IGSF8, IL1RAP, IL27RA, IL37, IMMT, INHA, INHBA, INKA1, INMT, INPP5B, INSIG1, INSL4, INVS, IPO13, IPPK, IQGAP1, IREB2, IRF3, IRX3, ISOC1, ITFG2, ITGA5, ITPR1, ITPRIP, JADE3, JOSD1, JUNB, JUP, KANK2, KATNA1, KBTBD4, KCNF1, KCNMA1, KCNMB4, KCNS3, KCTD11, KDM3A, KDM5C, KEL, KIF17, KIF1B, KIF2A, KIFAP3, KIRREL2, KIT, KL, KLHL3, KLRD1, KNTC1, KRT15, KRT19, KRTCAP3, KYAT1, L2HGDH, LAIR2, LAMA2, LAMA4, LAMC3, LANCL1, LANCL2, LCOR, LCP1, LCP2, LDHA, LEP, LEPROTL1, LGI2, LGI3, LHB, LIMCH1, LIMD1, LIN7B, LINGO1, LIPA, LIPG, LMBR1L, LMNA, LOXL1, LPAR5, LPXN, LRATD2, LRIG3, LRP1, LRRC1, LRRC8A, LRRCC1, LRRN3, LSM12, LSR, LTAP1, LTBP1, LURAP1L, LVRN, LY6E, LY6G6C, LY6K, LYN, LYPD3, LYST, LYVE1, MACROH2A1, MAD2L1BP, MAD2L2, MAEA, MAF, MAFB, MAFG, MAGED1, MAMSTR, MAN1A1, MAN1C1, MANF, MANSC1, MAP1LC3C, MAP3K8, MAP4K3, MAPK1, MAPK11, MAPRE1, MAPRE2, MAT2B, MATN2, MCM8, MCTP1, ME2, MED10, MEIS1, MEIS2, MEN1, MEST, METRNL, MFAP5, MFF, MGAT2, MGAT3, MGP, MIB2, MID1, MID1IP1, MIDN, MIEN1, MIF, MIIP, MINPP1, MKNK1, MLH1, MLX, MMADHC, MME, MMP1, MMP11, MMP14, MMP15, MMP23B, MOB3A, MOGS, MORC4, MORN3, MOSPD1, MPIG6B, MRI1, MROH8, MRPL14, MRPL34, MRPS15, MRPS30, MRPS5, MRTFB, MTA3, MTFP1, MTSS1, MTX1, MXI1, MXRA5, MYCN, MYNN, MYO9A, MYT1, N4BP2L2, NAA35, NAA40, NANS, NARF, NAT2, NAXD, NBN, NCF2, NCOR2, NDEL1, NDFIP1, NDN, NDRG1, NDUFA12, NDUFB5, NDUFS3, NDUFS8, NECTIN4, NEK11, NES, NET1, NEURL1, NFE2L2, NFIX, NFXL1, NFYC, NIM1K, NINJ1, NLN, NLRP2, NME4, NMUR1, NNAT, NNT, NOTCH2, NPC1, NPL, NPNT, NR1H2, NR2C1, NR2F1, NRCAM, NREP, NRIP1, NSMAF, NSUN5, NT5E, NTF4, NTRK2, NUBP1, NUCB2, NUP155, NVL, OAZ1, OBSCN, OCA2, OCRL, ODAPH, OGDH, OLAH, OLFML3, OR7D2, OS9, OSGEP, OSTC, OSTF1, OSTM1, OTOP2, OTUB1, OTULINL, P2RY2, P3H2, P4HA1, PAAF1, PABPC4, PAM, PAMR1, PAPPA2, PAQR8, PARL, PARM1, PARVA, PARVG, PBX2, PCDH18, PCED1B, PCGF1, PCM1, PCOLCE, PCSK5, PDGFD, PDGFRA, PDLIM1, PDLIM2, PDLIM4, PDPN, PDS5A, PDXP, PDZRN3, PER3, PEX2, PFDN5, PFDN6, PFKFB4, PFKL, PGD, PGM5, PHF1, PHKB, PHLDB1, PHPT1, PHYHIP, PIK3AP1, PIK3CB, PIK3IP1, PIP5K1B, PITX2, PKM, PKNOX2, PLAAT3, PLAC1, PLD2, PLEK, PLEKHO2, PLIN2, PLPP3, PLS3, PLTP, PMAIP1, PMEL, PMP22, PNCK, PNMA1, PODXL, POLG2, POLI, POLR2D, POLR2F, POLR2H, POLR3B, POLRMT, POP7, PORCN, PPIB, PPIG, PPL, PPM1D, PPM1M, PPP1R12C, PPP1R15A, PPP1R35, PPP2R2A, PPP2R2D, PPP2R3B, PPP2R3C, PPP2R5A, PRDM7, PRDX3, PRDX6, PREP, PREX1, PRKAB2, PRKAR1A, PRKCA, PRKD1, PRKD3, PROCR, PROM1, PROSER1, PRPF38A, PRPS1, PRRG1, PRRX1, PRSS22, PSG11, PSMA1, PSMB4, PSMB8, PSMC1, PSMC2, PSMD11, PSMF1, PSMG3, PTBP3, PTGDS, PTGER2, PTPRB, PTPRD, PUM1, PUS3, PUSL1, PWWP2B, PXK, PXYLP1, QDPR, QPCT, QPRT, QSOX1, R3HCC1L, RAB17, RAB24, RAB25, RAB3IL1, RABL6, RAC3, RAD9A, RALYL, RAP1B, RAP1GDS1, RARRES1, RARRES2, RASEF, RASL11B, RASL12, RASSF4, RASSF7, RB1CC1, RBM48, RBMS3, RCAN1, RCBTB1, RCC1, RCOR3, RDH13, RECQL4, REEP4, RFK, RFLNB, RFX5, RGL1, RGN, RGS10, RHBDL3, RHOG, RIMS3, RIN2, RIPK4, RIPPLY3, RLF, RMC1, RNASE1, RNF114, RNF145, RNF150, RNF19A, RNPC3, RPAP1, RPL12, RPL13A, RPL15, RPL17, RPL23A, RPL39, RPL7A, RPL8, RPL9, RPLP1, RPP25, RPS11, RPS16, RPS4X, RRM1, RRS1, RSPH14, RSPO2, RTEL1, RUNX1T1, RUVBL2, RWDD2A, S100A14, S100A6, S100PBP, SAMD1, SAPCD2, SASH1, SAV1, SCAMP5, SCARB1, SCCPDH, SCD, SCN9A, SCRN1, SDC2, SDC4, SDF2L1, SDSL, SEC14L1, SEC22C, SEC63, SELENOP, SELENOT, SEMA3G, SEMA4B, SEMA4C, SEMA7A, SERPINA3, SERPINB9, SERPINE1, SERTAD4, SFXN3, SH2B2, SH2B3, SH2D3A, SH3BGRL, SH3BP2, SH3BP5, SH3PXD2A, SH3TC1, SHROOM2, SIAE, SIGLEC6, SIK1, SIMC1, SIPA1L1, SKIC8, SLAMF1, SLC11A1, SLC16A10, SLC16A2, SLC16A3, SLC18B1, SLC19A3, SLC1A1, SLC1A3, SLC1A6, SLC20A1, SLC22A3, SLC23A2, SLC25A20, SLC25A23, SLC25A27, SLC25A4, SLC25A5, SLC26A2, SLC26A6, SLC2A1, SLC2A3, SLC2A4RG, SLC35A2, SLC35D4, SLC35F2, SLC39A4, SLC44A5, SLC60A2, SLC6A8, SLC7A7, SLCO2A1, SLCO2B1, SLCO4A1, SMARCA1, SMARCA4, SMPDL3A, SNAI2, SNAP23, SNCAIP, SNX10, SNX17, SNX27, SNX3, SOCS2, SOD1, SP5, SPAG4, SPCS3, SPDL1, SPI1, SPON1, SPP1, SPRED1, SPRY2, SPSB3, SPTLC3, SPX, SREBF1, SRP9, SRPX, SRPX2, SRSF10, SRSF9, SSB, SSBP1, SSNA1, SSR1, SSR4, SSTR1, ST6GAL1, STAM, STAU2, STC2, STK11IP, STK17B, STS, STX7, STYX, SUCO, SUMO2, SUV39H1, SYDE1, SYNE3, SYNPO2L, SYPL1, SYTL3, TACC2, TAF15, TAF5L, TAGLN, TAPBP, TBC1D10A, TBC1D22A, TBK1, TBL2, TBXAS1, TCEAL7, TCF21, TECR, TEDC1, TESC, TFDP2, TGM1, THAP1, THOC2, TIPE1, TJP1, TKT, TLCD1, TLCD5, TLE4, TLE6, TLR4, TLR7, TMCC3, TMCO4, TMED1, TMED5, TMEM106B, TMEM116, TMEM139, TMEM141, TMEM154, TMEM168, TMEM176A, TMEM178A, TMEM259, TMEM45A, TMEM60, TMEM98, TMLHE, TMPO, TMSB4X, TMT1B, TMTC4, TMUB2, TMX2, TNFRSF13B, TNNI2, TOM1, TOR1B, TPBG, TPI1, TPM3, TPR, TRAF2, TRAF3, TRAPPC13, TREM1, TREML2, TRIM14, TRIM24, TRIM45, TRIM58, TRIM8, TRIP10, TRMT2A, TRPV2, TRPV6, TRUB1, TSC1, TSHZ3, TSPAN12, TSPAN3, TSPAN5, TSPAN6, TSPAN7, TTC1, TUBA1A, TUBA4A, TUBG2, TUT7, TXNDC11, TXNRD1, TYROBP, UBB, UBE2F, UBE2H, UBE2Q2, UCKL1, ULK1, UPF3B, UPK1B, UQCRC2, USP9X, VAC14, VAV1, VCAM1, VDR, VEGFC, VIM, VIT, VPS39, VPS45, VPS4B, VSIG4, VTCN1, VTN, VWA1, VWA5A, VWCE, WAS, WASF2, WDR89, WFDC1, WLS, WNK2, WNT2, XAF1, XRCC5, YEATS2, YIPF1, YJU2, YPEL4, YWHAB, ZBTB20, ZBTB47, ZC2HC1A, ZC3H3, ZCCHC2, ZDHHC11, ZDHHC7, ZFAND5, ZFP3, ZKSCAN3, ZMAT3, ZMIZ1, ZMYM2, ZMYM4, ZMYND8, ZNF10, ZNF106, ZNF114, ZNF175, ZNF185, ZNF217, ZNF222, ZNF331, ZNF358, ZNF362, ZNF410, ZNF529, ZNF554, ZNF555, ZNF593, ZNF626, ZNF627, ZNF641, ZNF689, ZNF692, ZNRF2
